Gene lists read by software from the paper's tables and supplementary files (Rummagene). Names were converted to human gene symbols, whatever the organism studied; row order is not kept.

Genes (4): CDH23, USH1C, PCDH15, MYO7A
Column: pnas.202518445.nxml-Table_1-Gene; pnas.2518445122.sapp.pdf-31-Gene; pnas.2518445122.sapp.pdf-39-USH1F

Genes (36): COL4A5, CLRN2, CLRN1, COCH, CHD7, COL9A1, CIB2, COL11A2, BDP1, CCDC50, ATP6V1B1, DCDC2, CLIC5, ADCY1, COL4A3, AIFM1, COL4A4, ACTG1, CLDN9, ADGRV1, CLDN14, ATP2B2, COL9A2, CD164, DIABLO, CRYM, CABP2, CDH23, ABHD12, CDC14A, COL4A6, CEP78, COL2A1, COL11A1, CEACAM16, BSND
Column: pnas.2518445122.sapp.pdf-8-Gene_name

Genes (9): COL11A2, DIABLO, CCDC50, CD164, COCH, CEACAM16, ATP2B2, CRYM, COL11A1
Column: pnas.2518445122.sapp.pdf-8-DFNA

Genes (14): CLDN14, ADCY1, CEACAM16, COL11A2, COCH, CLPP, MARVELD2, DCDC2, CLRN2, CLIC5, CIB2, CABP2, BSND, CLDN9
Column: pnas.2518445122.sapp.pdf-8-DFNB

Genes (11): CLPP, COL9A1, ADGRV1, TWNK, COL11A1, COL2A1, COL11A2, CDH23, CLRN1, COL9A2, ABHD12
Column: pnas.2518445122.sapp.pdf-8-Syndromic_form_of_HI

Genes (42): EPS8L2, KCNE1, LMX1A, HGF, HSD17B4, ELMOD3, GJB3, IFNLR1, GAS2, KARS1, HARS2, LARS2, EDNRB, KITLG, GPSM2, LOXHD1, EYA1, LRTOMT, DMXL2, ESPN, GRAP, GRXCR1, GIPC3, GSDME, EPS8, GAB1, ESRP1, LHFPL5, GRXCR2, ERAL1, MARVELD2, MAP1B, KCNQ1, ESRRB, EYA4, EDN3, KCNQ4, GRHL2, ILDR1, GJB2, FDXR, HOMER2
Column: pnas.2518445122.sapp.pdf-9-DIAPH1

Genes (14): MAP1B, LMX1A, DIAPH3, GJB3, ELMOD3, GRHL2, GSDME, KITLG, GJB2, DSPP, DMXL2, EYA4, HOMER2, KCNQ4
Column: pnas.2518445122.sapp.pdf-9-DFNA1

Genes (15): GRXCR1, ESPN, EPS8L2, KARS1, LOXHD1, HGF, GPSM2, GRXCR2, MARVELD2, ELMOD3, LRTOMT, ILDR1, GRAP, GJB2, ESRP1
Column: pnas.2518445122.sapp.pdf-9-Unnamed_0

Genes (9): LARS2, KCNE1, ERAL1, HSD17B4, FDXR, KCNQ1, EDN3, EDNRB, HARS2
Column: pnas.2518445122.sapp.pdf-9-Unnamed_2

Genes (43): OTOG, POU3F4, OTOA, P2RX2, ROR1, S1PR2, PLS1, NARS2, PDZD7, PPIP5K2, PAX3, MYH14, PEX6, MPZL2, SIX5, SCD5, MYO3A, SERPINB6, MYH9, MSRB3, PCDH15, SIX1, MET, OTOGL, PJVK, OSBPL2, MYO7A, PEX1, MYO6, MYO15A, PRPS1, MITF, REST, RDX, SLC12A2, OTOF, PDE1C, PHYH, PNPT1, NLRP3, POU4F3, RIPOR2, PTPRQ
Column: pnas.2518445122.sapp.pdf-10-MCM2

Genes (15): PTPRQ, MYO6, P2RX2, SCD5, MYO7A, MYH9, PDE1C, SIX1, REST, NLRP3, OSBPL2, PLS1, MYH14, RIPOR2, POU4F3
Column: pnas.2518445122.sapp.pdf-10-DFNA70

Genes (21): MYO7A, MYO15A, MPZL2, PCDH15, MYO6, PDZD7, MSRB3, PNPT1, OTOF, S1PR2, PPIP5K2, OTOA, MET, NARS2, SERPINB6, PTPRQ, PJVK, RDX, MYO3A, OTOG, RIPOR2
Column: pnas.2518445122.sapp.pdf-10-Unnamed_0

Genes (6): MITF, MYO7A, SIX5, PRPS1, PAX3, PCDH15
Column: pnas.2518445122.sapp.pdf-10-Unnamed_2

Genes (28): TBC1D24, SLC26A4, TPRN, SLC26A5, TRRAP, TNC, TMC1, SOX10, TRIOBP, WBP2, USH1C, SLC22A4, TSPEAR, SPNS2, TMEM132E, SLITRK6, USH2A, SYNE4, TJP2, STRC, SMPX, TMPRSS3, TUBB4B, WFS1, TMIE, WHRN, TECTA, USH1G
Column: pnas.2518445122.sapp.pdf-11-SLC17A8

Genes (5): TBC1D24, TJP2, TRRAP, TMC1, TNC
Column: pnas.2518445122.sapp.pdf-11-DFNA25

Genes (15): SLC26A5, SYNE4, TBC1D24, TECTA, TRIOBP, SLC22A4, STRC, TSPEAR, SPNS2, SLC26A4, WHRN, TMEM132E, TPRN, WBP2, USH1C
Column: pnas.2518445122.sapp.pdf-11-Unnamed_0

Genes (6): TUBB4B, USH2A, WFS1, USH1G, WHRN, USH1C
Column: pnas.2518445122.sapp.pdf-11-Unnamed_2

Genes (10): MYO7A, MITF, LHFPL5, ILDR1, COL9A1, CDH23, GJB2, MYO15A, CABP2, EPS8
Column: pnas.2518445122.sapp.pdf-12-Gene

Genes (13): PNPT1, TMC1, MYO7A, SOX10, SLC26A4, TMPRSS3, PCDH15, TRIOBP, USH1C, OTOA, PAX3, OTOF, CLDN14
Column: pnas.2518445122.sapp.pdf-13-MYO7A

Genes (14): RDX, ESRRB, TECTA, SLC26A4, MYO15A, ESPN, TMC1, MYO6, MYO7A, TPRN, CDH23, ADGRV1, TRIOBP, USH1C
Column: pnas.2518445122.sapp.pdf-14-CLDN14

Genes (16): OTOA, TPRN, SLC26A4, TMPRSS3, ESPN, SLC26A5, GPSM2, CDH23, GRXCR1, GJB2, MYO7A, OTOF, TMC1, PCDH15, TRIOBP, USH1G
Column: pnas.2518445122.sapp.pdf-15-MYO15A

Genes (14): EDNRB, MYO3A, ILDR1, MYO7A, LOXHD1, CDH23, WHRN, KARS1, ABHD12, MYO15A, GJB2, USH1G, LHFPL5, MITF
Column: pnas.2518445122.sapp.pdf-16-USH1G

Genes (15): TMPRSS3, STRC, OTOA, TJP2, OTOF, OTOGL, USH2A, POU3F4, PCDH15, POU4F3, SLC26A4, SOX10, USH1G, TMC1, MYO7A
Column: pnas.2518445122.sapp.pdf-17-MYO7A

Genes (11): USH2A, USH1C, CDH23, BDP1, OTOF, ADGRV1, STRC, MYO3A, ESRRB, SLC26A4, OTOG
Column: pnas.2518445122.sapp.pdf-18-Unnamed_3

Genes (12): ADGRV1, SLC26A4, EDNRB, MYO7A, PCDH15, MITF, OTOG, ILDR1, MYO15A, OTOF, SLC26A5, CDH23
Column: pnas.2518445122.sapp.pdf-28-Gene

Genes (15): STRC, SLC26A4, TMC1, TMPRSS3, MYO15A, CDH23, OTOA, MYO7A, USH1C, PAX3, TJP2, GRXCR1, KARS1, POU3F4, PTPRQ
Column: pnas.2518445122.sapp.pdf-29-Unnamed_0

Paper: PMC12718389
